Paper: PMC9484383
Gene lists read by software from the paper's tables and supplementary files (Rummagene). Names were converted to human gene symbols, whatever the organism studied; row order is not kept.

Column: gutjnl-2020-322874supp007.xlsx-Blad1-Gene_ID
Genes (1517): POC1A, ANXA11, NRXN2, PLEKHA7, NUFIP2, KRT19, DEPDC1, NCOA2, FSTL3, CPED1, ERG, FGF19, THG1L, C18orf54, HTR7, MEIS1, PTMS, TLDC2, LNPEP, RAB38, NMNAT2, CEACAM1, BMP2, AKR1C3, MACROD1, B3GNT3, PRDX1, MYEOV, CDK2AP1, MAPK8IP1, NOP9, SLC6A17, MYD88, MUC13, SH3KBP1, CROT, LTBP4, IL1R2, MME, STS, ALDH7A1, EPS15, SETBP1, EIF2S3, COL1A1, GXYLT1, ME2, KIFC1, AKAP12, HSPA12B, ZNF217, PDE4A, PCDHAC1, NHLRC3, ORMDL1, NR2F1, LCA5, PRC1, ARHGAP22, NUSAP1, ZNF827, MGLL, MIS18BP1, OCLN, ASPH, NPR1, IRF1, RAET1G, PERP, TCOF1, STAG2, TRIM16, OPTN, PTP4A2, DNM3, SMOC1, TCN2, PYGL, SCEL, GJA5, PLEKHA6, PSRC1, TP53INP2, CDCA7L, ARHGAP27, CLDN4, ZNF91, MFAP5, ZSWIM4, LMBR1L, CCDC117, CA12, NECTIN4, PAWR, CORO2B, GPR39, ALPP, AMIGO2, INSYN2B, MCFD2, TPX2, SECTM1, CCNA2, PRKAB2, RTTN, TOLLIP, CXCL11, HSD11B1, INTS3, METRNL, CAMSAP2, RIPK3, CLCF1, MYOF, HEG1, CDCA4, RAB5A, SLC47A2, PGBD5, NFE2L2, PCOLCE2, HAS3, PCDH12, AJUBA, DPEP1, ZNFX1, C6orf47, PLK1, ZNF496, GPAT3, A2ML1, SLC71A2, AREG, DLX2, DEFB4A, ISM2, DUSP9, CSF1R, SAA2, NEU1, PARP4, KDM3A, TPRG1, MYBL1, ONECUT2, NCCRP1, GNA15, TMEM62, RELL2, SPTSSA, KLK7, GPR85, NF1, CEP85, LRATD1, ST14, IFNAR1, ACAP2, CEMIP, LTBP2, KIF13B, WDR45B, CCNB2, BAG1, ZNF408, SYT14, IL20RB, OAS1, RIMS2, EIF2A, CALB1, RECQL4, TSPAN1, SLC2A9, ERCC6L, NEBL, CNTRL, FFAR2, ZNF775, FUT3, WARS1, CDC42BPA, EYA2, H2AC6, MVP, PLTP, RAG1, VLDLR, SULF2, TSPAN10, TJP3, SDS, TMEM144, RIN1, CARD16, DLL4, NCEH1, FEM1B, TMEM64, ERAP2, CKAP5, ZNF185, AKR1C1, EPS8L1, CDCA2, FOXL2, ACKR3, SLC34A1, SMARCD3, EPHX4, C1orf116, GTF2E1, SPATS2L, KCNN4, SLC16A12, COXFA4L3, MFSD2A, KRT80, NUDT21, RIGI, HOMER1, TP63, SAMD15, MINDY2, ADAMTSL3, CEBPA, SENP8, SERTAD4, HLA-F, PDP1, CYP2J2, CORO1A, TTLL7, ACOX2, MUC16, C4orf46, CAB39, RAPGEFL1, RNASE7, IL12RB2, DYNLT1, ZC2HC1A, C2CD2, VARS2, HSPB1, CDKN2C, LPAR1, SORT1, MEX3D, SOX9, GNAI1, MFSD8, SMPD3, ID3, OTOF, TMEM263, RTN2, IFIT3, CDC23, MTHFD2, MAPK8IP2, EVI5, ERBB3, DKK3, RAB7B, EVPL, C1QTNF6, SNRNP48, NMU, TRIM6, NPM3, CNTNAP3, PARP10, SLC16A4, ENDOD1, CENPF, CLTRN, SLC7A8, PTGES, SFN, RUFY2, CCDC74A, COL9A2, MTFP1, FBXO2, GATA3, CD247, CALCRL, GCK, MMP24, DKK1, NXPE3, COL23A1, DHRS1, MAGED1, TNFAIP2, HCN2, SKIL, RHOV, GPR143, IGFBP3, SESTD1, MGAT5B, ZNF614, BBOF1, LTB4R2, MARCKSL1, SEMA3C, SPRR2A, SSH1, TIGD2, SEMA3A, ASPM, SLC16A7, USP54, DISP3, NBDY, TRIM7, SULT2B1, CEP15, ENO1, PPFIA3, FAM110A, NCAPG, CERS3, KIF2C, SERPINB9, EXOC3L1, MXD4, LGALS9, IRS1, SP140L, MX1, PFDN1, LIMS1, SGO1, ANKRD65, NKAIN1, GJA1, MAB21L4, ZDHHC13, GCNT2, ANKUB1, ANLN, THBS3, TLL1, SYNE4, NPC1, GNG4, SYN1, ZBTB48, PLA2G2F, STEAP4, GPR68, PRNP, P2RY6, VSIG10, RNF11, SLC38A4, AKAP9, PRR11, TGM1, ASTN2, TTC17, CLSTN3, BIRC3, MMP13, ARHGEF4, DENND3, SPAG5, L1CAM, NCF2, PSD4, ZFP36L1, CFAP251, RNF26, PLCH2, CD274, KIF20A, SLC2A13, MX2, CLDN5, MAPKBP1, PTPN1, SPRR2F, ARL6IP1, ARID3B, MBTPS2, PTPRR, FLNC, EEF1A2, UNC93B1, BTG1, RMND5A, IL2RB, CDHR1, CCL22, PDZK1IP1, GJA3, CXXC5, TIGD7, RUMY2, SLC41A2, DYNLT3, NT5C3A, CAND1, DUSP4, C10orf95, JAK1, NALCN, CTNNA1, PTPRK, LHX1, MPDZ, PLAAT2, ZNF467, MARK1, SLC39A8, APOC1, ERLN, TLL2, ORC6, TCIM, PAQR5, GBP4, XAB2, INCENP, TMEM181, SOWAHB, KCTD5, FABP5, CHST3, GOLM1, ATAD2B, SH3BP1, SMG1, PALLD, IL1B, MUC4, PACSIN1, COG3, DDX60L, H1-10, PKIB, KIDINS220, ADAM19, SEC24D, TMEM209, PARD6G, FBN1, ANXA9, MPRIP, MMRN2, OSGIN1, KLK6, UBXN8, PPFIBP2, TNFSF15, FLNB, RHOF, SYT7, ARHGAP25, TSPYL2, MMP9, RIMOC1, SCG3, ABCA1, BASP1, LIPH, H2AC11, CEP120, ABCC2, RASGRP3, TOP2A, PRICKLE3, S100A2, KRT15, KREMEN2, PIKFYVE, PLEKHA2, RASSF2, C3orf38, SLC43A1, GSN, HES5, PPM1H, PSCA, ELF3, TNS2, SLC44A1, CXCL1, RAPGEF2, RRAD, TNFRSF9, DEGS1, TPST2, IDO1, SH2D5, STMN3, SH3PXD2A, SLC22A23, NKX6-1, CCND1, PIF1, PAXX, KIF11, OLFM2, RDX, CYP4F11, IL2RG, SYP, SMIM5, TNFSF10, MANEAL, CEP97, REEP4, SLC44A2, PLAG1, ZNF440, FBXO25, SYNRG, TOMM34, MYO5B, FOS, NAB1, PTGER4, B4GALT1, JAG1, CDC50A, HERC6, ISL2, UFM1, DEPDC7, CASP10, SCG2, LMO2, ZG16B, UBA6, RASL11B, DISP2, ANXA8, PXDN, SIRT1, TMEM217, MMP2, GPR15LG, MST1R, SUSD1, TNFRSF14, STX19, LLGL2, CRYZ, SNX18, SLC1A5, STK10, SEPTIN5, STC2, EFR3A, EPB41L4A, LCN2, SERINC2, CES4A, ZNF626, ACSL5, EPB41L5, ADRA1B, MUC1, SLC44A3, RNF213, CSTB, SPX, GPRC5A, CTSS, FASTKD5, DYSF, PREP, PM20D2, PHGDH, SLC37A1, CLEC17A, SLC4A4, SYTL2, AGR2, UBE2S, ADGRL2, ENOPH1, ACSL4, SREBF1, API5, NIBAN2, SEC24A, WWC2, BTBD10, IGFL1, CRELD2, TP53I3, RASSF3, FSIP1, SENP1, RACGAP1, MYC, YAP1, CBFA2T3, HMGA2, TMEM171, PHLDB1, RAB40B, FAM241A, E2F7, SACK1E, PCDH9, SCN4B, ARRB1, CELSR3, NPW, ZMAT3, KCNK15, COBLL1, GNAO1, PLAU, HIPK2, VGF, WDR54, TTC7B, MALL, PITPNC1, NR0B1, DNAJB6, ZBP1, HTR1D, B4GALNT2, RNF152, RFLNB, ANPEP, ABLIM1, ATXN7L3B, TCF7L1, SEMA7A, ABCG2, SLC7A11, IFI35, BCL7A, MMD, PRMT2IP, NT5C2, ALDH1A3, LRWD1, IL40, SLFN12, PLA2G4E, MXI1, CLCA2, ARK2C, HERC3, JAK2, EPGN, ITGB6, KIF22, MROH6, SACK1D, RAB39A, PI3, PTTG1IP, PDCD4, XRN1, DLGAP5, PTP4A1, ITGB8, NAP1L1, ABHD18, ABCA12, GBP3, BSN, ALDOC, AUTS2, ARHGAP18, ARG2, ABCD1, FUT8, CDSN, SC5D, CMTM4, TRPC6, FAM217B, MAP3K7CL, CH25H, SHPK, CHRNB2, TUBB3, TMEM92, SPNS2, SH3TC2, CAMKK2, SLC9A2, TRAF3IP2, TMPRSS4, SLC31A2, SOX6, TBCEL, LOC389831, TMSB4X, PCNX4, NEURL1, CMPK2, SOCS6, SHROOM3, TMC6, EGR1, DLK2, SCAMP5, PHACTR2, PRSS22, STYX, PLK4, CHGB, CGN, CXCL10, MRPL1, ERO1A, IRF5, KLF6, AP1S3, APLN, DDIAS, WNT10B, VILL, SP4, MGST1, PLSCR4, VPS36, SNAI2, RNF144B, GPX2, GSDME, RAB1A, PROM2, RP2, FOXN1, FSCN1, SYT12, G2E3, TENM2, DHRS13, CLMN, TMEM43, OTUD1, TXNDC17, GCSAM, ATP6V0A1, SLFN5, LRP12, LTB4R, BCL2L14, TSLP, IGFBP5, CKS2, NCKAP5L, MAP3K12, ITGBL1, ASS1, NR4A2, GJB2, SASS6, CANT1, IER2, FGFR2, CLMB, NFASC, GRK6, CCL28, KIF13A, CLIC3, RAB11FIP1, MAP1LC3A, UBE2C, EGR2, HMGB3, PLAUR, GBP2, XAF1, GMCL1, ACVR1C, DYNLL2, ARHGAP29, PALMD, SPOPL, FABP3, SLC20A1, HES6, TYSND1, INA, GHR, PKN2, SLC1A4, CLEC7A, RASSF6, PRR15L, RCSD1, ODF2, PLIN4, PHLPP1, CAPNS2, TNF, PPP4R4, ATG12, B3GNT7, MIDN, FZD2, RFX2, CXCL8, DGAT2, GJC2, DSC2, ACSF2, CYYR1, ERRFI1, PAQR4, RND1, ALPK3, ARTN, FAT2, HBEGF, PDCD1LG2, FGGY, KIF18B, HYAL1, TLR3, SERTAD2, RUNX1, HS3ST1, SPRR1B, CLCA4, GOLGA7B, UBE2O, CD109, APOL6, IL19, STK17A, RAB21, UNC13A, KRABD3, CCNC, ARL1, UNC13D, STARD3NL, CDKN1C, ASB9, PDZD2, FRAS1, DNER, TANK, SUSD2, HIF1A, NETO2, PC, MYCL, EHD1, CEBPD, RAB8B, HCFC1R1, OAS2, HCAR3, TGM2, CBX1, RBBP8, YIF1B, GPCPD1, ANXA8L1, GALNT3, CA2, LIMK2, UGCG, GJB4, NUF2, ISOC1, PPM1E, GABRP, APCDD1L, GNG12, TAF4B, VGLL3, CSRP2, CKAP2, NPEPPS, DLG1, LAP3, SLC29A1, DDO, PARD6A, MAPK3, CDH13, CAMK2N1, MTHFR, DPP4, TINF2, SYNPO2, H1-0, KPNA2, PHACTR3, GPX3, RAB42, FAM131C, STK32C, TTC1, EFEMP1, TMED8, ARL8B, SDCBP2, ACTBL2, CKAP2L, CYP1A1, ARHGAP33, SLC4A11, TMEM121B, BEX1, RNF39, LRIG1, CASP4, TTK, PPP1R13L, OVOL1, FOXA2, TMTC2, EMP1, IRAG2, FBXO45, PTPRH, FADS3, PADI3, EPAS1, STPG1, IDS, MOV10, MYH10, H2AZ1, ALOX15B, POLR1D, LRP1, OSR2, FOSB, S1PR5, BAG3, CLIP4, CEACAM6, HHAT, PIK3AP1, PADI1, RUNDC3A, ZNF750, MAP2K4, MED13, SESN3, STX6, LRATD2, GBP1, COL22A1, FGFRL1, SPIRE2, COTL1, SLC7A2, ATP10D, DUSP10, SEMA6B, CLIC4, EIF4EBP1, KRT13, SPRR2D, CYP2S1, ROCK2, GJB6, CD24, IL1RN, MARCHF4, MGAT3, C3, SERPINB7, NIPAL4, NEFL, TRPC4, WDR12, BDKRB2, SPON2, GTSE1, PCLO, NMI, PLXNB2, PJA2, ATP6V1B1, SLC26A2, MTMR11, ZNF704, SLC28A3, APOBEC3H, KIAA0319L, DNAJC16, GOLM2, LNX1, RABGGTA, SEC11C, PRDM1, CPLX1, CDH10, C6orf15, SAMD9L, SLC35B4, PRRG4, ENTPD6, SCNN1D, IKBIP, SCML1, INKA1, NECTIN1, SORL1, RNF114, DNM1L, FAM89A, XK, TLR1, TMEM40, CYSRT1, RPL22L1, LTB, CSTA, CHST7, LAMA1, MAPK6, QPRT, TBC1D2, TGOLN2, FAM171A2, NEK7, ACKR4, PDPN, MUC20, NKX1-2, INHBE, PLAAT4, SOCS1, MCTP1, CENPA, GDAP1, PLEKHG7, MAP1B, CYP4B1, DMXL2, GLIPR2, MAD2L1, FZD6, ARID5B, NDRG1, COL5A3, CFB, HSPA4L, FUT2, NSMAF, PMEPA1, SOX4, C8orf88, BUB1, WNT10A, BLACAT1, F8, KRT18, ZNF770, CREBZF, SLC38A2, SPATS2, GPR153, KYNU, CILP2, MPZL2, LYPD1, B4GALT5, ARL14, ARHGAP32, BMP2K, MAL2, MGST2, GNE, TLR2, LZTS1, IFT70A, MYO1B, NSF, FRMD3, HEXIM1, RTP4, VASN, HID1, EZR, CDCA3, JUP, PPP2R2B, CCNH, LRP4, RHBDF2, UBASH3B, CPLANE1, LAMB2, KIZ, GCNT1, AKAP6, EDN1, AKNA, CAMK2N2, MDC1, PPP1R14C, SMCHD1, USP15, AURKB, LYPD5, MED14, NGFR, FST, SLC7A5, FAM169A, IL4I1, MED12L, FMN1, REST, SLC3A2, CCNB1, PLAT, MTPN, ZNF512B, KIF14, TTC9, NCAPD2, NR1D1, FILIP1L, VEGFA, TOB1, CMPK1, PLA2G4C, FLYWCH1, TACSTD2, C1orf74, RNF149, ARK2N, ANKFY1, MNX1, BCAM, SRGN, LYPLA1, F2R, PTHLH, C1QL1, FAM3C, MLPH, PBX1, TSPAN7, MLLT11, EIF1, AKAP13, C4orf33, FCHSD2, KLHDC8B, ZNF253, HERPUD1, PPP1R3C, KLHL13, SEMA3E, GNAL, CDC20, NEIL3, FCRLA, MTSS1, TFCP2L1, QRFPR, ANGPTL4, FA2H, PARP8, NQO1, PARP9, ANXA3, PIR, PPP1R9A, TRIM22, CDK1, NDC80, AURKA, TROAP, SCNN1A, CCDC71L, GBA1, SLC44A4, GREB1L, PRCP, DIPK1A, ITGA5, NPFFR2, YIPF5, NUDT11, ZNF385A, HBA1, KIF16B, TRPS1, UPK2, LPCAT2, MYO5C, WFDC5, SLC7A6, TGFBR1, LYLDT1, IL1A, IGFBP2, CLDN11, POLM, LEF1, DST, SGO2, PODXL, ELOVL4, TMCC2, CPNE2, PARD6B, FUBP3, NXN, FURIN, SAMD12, TMEM68, NRG1, TBPL1, COL2A1, RPS27L, SLC25A45, ERO1B, SEPTIN8, GM2A, ATL1, FNDC11, PTTG1, PLA2G4A, ICAM5, TMEM45A, HSDL1, CLDN9, RUMY4, FANCG, KRT83, CLDN7, CD34, PTPRZ1, SNCA, FMNL1, TMEM184A, TUBA1B, HINT3, SGTB, CLDN1, MGAT4A, CRABP2, FAM181B, ZFHX2, IL6ST, NGF, ARHGAP19, EDARADD, PTPRB, MMP15, ATP1B1, CDCA8, EPS8L2, PRSS23, ADAMTS1, ST13, TIMP2, SRPK2, RBM43, HNMT, SERPINB1, KRT8, EBI3, WASF1, PHF14, YDJC, STOM, ARL4D, GPC2, ALCAM, SLC11A2, CCNF, OBI1, TM4SF1, PSD3, PSMA6, SLC6A14, ITGB3BP, LPCAT4, PLEKHA3, LMO7, DEPDC1B, PADI2, GRAMD1B, FLCN, CNBD2, PDGFB, GMPR, MRGPRX4, ZDHHC9, ZNF598, REV3L, TESK2, ADIRF, FBP1, CACHD1, BATF2, GPSM2, TRANK1, SCIN, PLD1, S100P, HIP1R, GALNT5, DDAH2, HOMER2, BACH2, EPSTI1, AKR1C2, DIAPH3, WDR24, LNP1, ALOX5, CALCOCO1, BIRC5, MFN2, TACC2, NAALADL2, FGFR3, TMEM87B, SLC12A7, CARMIL2, KCNC4, ADGRF1, CEP55, WDR62, CD47, NKTR, TNFRSF10A, HJURP, CAMK2D, TSPAN14, JPH2, LIN28A, H2AX, GLS2, CYCS, NEDD1, KREMEN1, APOBEC3G, RNF144A, CDCA5, MAP3K13, DSC3, FNDC3A, FAM168A, SLC15A3, AHNAK2, TNFSF13B, SALL2, RHBDF1, SPRR1A, ARNT, ST8SIA4, GSDMB, RICTOR, QARS1, PIK3R3, SPC24, CD2AP, HCAR2, ERP27, GULP1, POLD3, HDAC7, PPP1R12A, TRIB2, GOT1, PTPN22, PRELID1, GDA, PLEKHN1, STAT5A, MCC, ATG4D, SFT2D2, CAVIN3, LARGE2, LATS2, CTNNA3, ARHGAP11A, SCML2, UNC80, LAMA4, DOK7, MAPRE1, KLF7, COL7A1, MAFF, FBXL16, ASB2, LOC122539214, SPRR2E, RAB3D, ZP3, VNN1, MYPN, SLC68A1, VNN2, WDR91, CD40, SCN3B, SDSL, PBK, ENTPD2, DNAJA2, PITPNM3, THBD, FLRT2, CCN2, GDPD3, KCNJ15, RENBP, TMPRSS2, COBL, DENND6A, RASA1, CCNA1, RASSF8, IL32, NDE1, BLTP3B, KRT81, N4BP2, SKA1, TRPV3, FBXO28, SCARF2, RGS14, DBF4, PLAAT3, MZT1, KIF20B, FANCE, GAS2L3, TIPE3, TIPE1, THBS2, DAPP1, MTF2, CPNE3, PCDH1, SYT11, FEZ1, MAPK11, SERPINE1, HMGB2, TLCD2, ST3GAL5, TRIML2, KRT86, ABCA10, OSBP2, TMEM198, RBMS1, IL23A, INHBA, PRR15, PMAIP1, MUCL3, SHROOM2, DDN, PNRC2, HYCC1, TEX9, DNAJC15, XBP1, LMLN, STK40, INO80C, SKAP2, JADE2, PPL, APOBEC3A, FNDC3B, VWA7, MRGPRX3, RAET1L, ADAM9, LIF, PRELID3A, TAS1R3, BACH1, CAV1, TMEM86A, ISG20, FBXO43, ADSS2, DCUN1D3, TSR2, PGF, KRT7, TIMP3, ANKRD13A, RIMS3, CPNE8, ADGRA2, ZNF888, ABCG1, NID1, STK36, P2RY1, FXR1, S100A4, KCTD12, TAGLN3, CASP7

Column: gutjnl-2020-322874supp007.xlsx-Blad1-Gene_Name
Genes (1518): CMPK2, ITGBL1, MUC4, ITGB8, IRAG2, CYCS, OLFM2, ZMAT3, SLC47A2, SERPINB7, ADSS2, SLC41A2, LPAR1, MUC1, GMCL1, KDM3A, ENDOD1, FAM131C, MAPK8IP2, KIF22, PIF1, ZFHX2, HOMER1, ARHGAP25, FAM181B, PIKFYVE, SNAI2, IRS1, UBE2S, FUT8, CLDN1, MUCL3, HINT3, PBK, RBM43, ATL1, FUT2, MYO1B, CERS3, ST8SIA4, ZC2HC1A, LPCAT2, KREMEN2, ATG4D, ASPH, ALDOC, CD247, MAPKBP1, L1CAM, CASP7, NOP9, ARHGAP27, CEMIP, PHACTR3, ALPK3, ME2, EPS15, TTC7B, SERTAD4, RAB11FIP1, CNTNAP3, PAQR5, TMPRSS4, MYEOV, SLC35B4, BCAM, RASL11B, EMP1, NKAIN1, EPB41L5, ASB2, FGF19, COL5A3, EIF1, FBXO2, CCN2, COBL, TNFAIP2, SLC31A2, THBS3, KIF20A, MFN2, DKK1, SPAG5, RELL2, BDKRB2, SHROOM2, ACKR3, P2RY6, BIRC3, ZNF253, STK17A, PCDH1, MEIS1, CSRP2, GCK, RASSF2, PDP1, RIPK3, TP53I3, SERTAD2, ZNF91, EVI5, SNCA, FUT3, CCNB1, TIPE1, MGST1, TRIML2, PLEKHA3, CASP10, UFM1, SH3TC2, PADI1, KRT7, DENND6A, VARS2, PRCP, TMEM68, WDR91, FFAR2, CALB1, IER2, GBP3, RAB8B, FABP3, SYT11, PTGER4, SP140L, UBASH3B, ATP6V0A1, RAET1G, TSPAN10, JAK1, ALCAM, LCN2, FANCG, HTR7, PFDN1, TACC2, COL22A1, CORO2B, SPTSSA, IKBIP, DYSF, DYNLT3, PGBD5, THBS2, FCRLA, ARTN, CDC50A, YAP1, DEPDC7, ODF2, MFSD8, ZNF467, PNRC2, HID1, NGF, CXCL8, ADAMTSL3, UNC93B1, MAPK6, RABGGTA, LIN28A, OSR2, TMEM45A, TMTC2, ABCA10, DHRS13, FZD6, DDIAS, STYX, SASS6, PPP1R14C, RHBDF1, C18orf54, MGAT5B, DEFB4A, SALL2, TCOF1, CAPNS2, TBPL1, MAP2K4, THG1L, PPP1R9A, SAMD15, BIRC5, PDE4A, IGFBP2, KIDINS220, MALL, PSMA6, UNC13D, E2F7, MBTPS2, MGAT3, SEPTIN5, GPX3, PTPN22, PAWR, TLL2, PBX1, TUBA1B, SLC15A3, ARRB1, SLFN5, NCAPG, LYPD1, COXFA4L3, APOL6, ATG12, C1QTNF6, GBA1, FBXO45, JADE2, FBXL16, MAPK3, PLAAT3, GMPR, GOLM2, KIFC1, HYCC1, PITPNM3, NF1, PLA2G4A, EDN1, SCML1, METRNL, CLCA2, MAP3K12, SULF2, RASSF8, UBE2O, SMCHD1, PTPRZ1, SSH1, CEACAM6, RRAD, COBLL1, PTMS, PARP8, DUSP9, MT-ND4, PMAIP1, CAND1, SYNRG, BLACAT1, H1-0, PALMD, IL19, KLHL13, TMEM144, AP1S3, INHBE, RIGI, MGAT4A, NDC80, IGFL1, GNG12, DGAT2, TSPAN1, BAG1, MLLT11, CELSR3, PLA2G4C, CA12, TMEM43, SEPTIN8, CROT, MIDN, RASGRP3, IFIT3, HIPK2, APCDD1L, CLIC3, NEFL, NPM3, GPX2, FNDC3B, GSDMB, IFNAR1, SNRNP48, PARP10, CDCA7L, SLC20A1, FABP5, RIN1, GOLGA7B, ST14, ANXA3, APLN, UPK2, DNAJB6, SCNN1D, PLTP, C8orf88, RIMS2, HS3ST1, ROCK2, GNAL, SESN3, ABHD18, FURIN, GXYLT1, PSRC1, PCOLCE2, VILL, SOCS6, TRPS1, SPRR1A, PRR11, NAP1L1, SCN3B, PREP, GTSE1, GJB6, SLC4A4, GLIPR2, SERPINB9, QPRT, DNAJC16, ALDH1A3, TNS2, SNX18, C2CD2, TAS1R3, RNF144A, KIF2C, S100P, TPST2, CCNC, MMP2, SPC24, EBI3, EPS8L2, CEACAM1, FAM169A, ATP1B1, IL6ST, ERO1A, INCENP, DPEP1, LRATD2, ANPEP, ZNF185, ADIRF, GOT1, NFE2L2, PTPN1, ERLN, PRR15, GCNT1, TMEM121B, SLC2A9, NKX6-1, RUNDC3A, SC5D, H2AZ1, CDHR1, LMO7, DISP3, ITGA5, DOK7, BACH1, CAMKK2, EGR1, HHAT, KIF11, CKS2, SRGN, JPH2, NPR1, IL2RB, NGFR, PLXNB2, SREBF1, POC1A, AMIGO2, ICAM5, SLC26A2, ARHGEF4, STK32C, SCNN1A, BUB1, TPX2, SPRR1B, PRKAB2, HERPUD1, FLNB, SLC34A1, FEZ1, GPC2, HCAR3, RDX, CES4A, GNE, THBD, FSCN1, PJA2, TRIM16, ISOC1, ARL4D, LRP1, CCDC117, TOB1, WFDC5, MARCKSL1, OBI1, SH3KBP1, SLC7A8, PPFIA3, SH3PXD2A, DYNLT1, RGS14, HSD11B1, RNF11, DUSP10, NUSAP1, RICTOR, RBMS1, FBXO25, KIF13B, PLA2G4E, TMEM263, ISG20, SLC44A1, CHST3, DNER, TUBB3, RAB38, IFI35, SLC16A4, TLR3, RAB40B, MIS18BP1, EGR2, WDR62, CPNE8, CEP15, SYT7, ZNF775, TTC9, SCML2, RMND5A, LIF, RHOF, CAMK2D, FCHSD2, SLC7A11, AKNA, IRF1, AKAP12, GJC2, RNF39, SLC1A4, ALOX5, TGFBR1, FAM3C, TENM2, PLK1, DIAPH3, ZNF750, CKAP2L, GJB4, PYGL, TIMP2, AGR2, PHLPP1, GPR143, ARNT, COL9A2, LYPD5, VPS36, NEK7, HBA1, TOP2A, BMP2, KRT80, XK, NKTR, MAPK11, GSDME, PCDH12, CNTRL, RNF213, TCF7L1, ORMDL1, KRT15, IL2RG, SETBP1, ADRA1B, PRR15L, MANEAL, CDH13, TMED8, SAA2, H2AC6, CH25H, LHX1, ANKRD13A, CLTRN, ZNF440, CLDN4, ARHGAP22, EFEMP1, VNN2, COL2A1, PDCD1LG2, PTP4A1, MFSD2A, SLC44A2, WNT10A, BAG3, PIK3AP1, MGST2, DST, TMEM198, SORT1, NUDT11, ARMCX5-GPRASP2, MMP13, GRAMD1B, LTB, TJP3, ZDHHC9, SLC6A14, FBXO28, KLHDC8B, TRIM7, B4GALT5, PLAU, ACSL5, ASS1, SLFN12, NEIL3, ABCD1, PPP1R3C, ZNF217, CDH10, VGF, GREB1L, ERBB3, BCL2L14, SPX, PPP4R4, MST1R, SLC12A7, TIGD7, TMEM209, SLC2A13, GALNT5, UBXN8, PXDN, AUTS2, SULT2B1, KIF14, HCFC1R1, AKAP6, NUF2, C3, CAMSAP2, DSC2, ANXA8L1, TIMP3, N4BP2, TROAP, EDARADD, STX6, LIMK2, CYP4F11, SPATS2L, IRF5, IGFBP5, SYT12, OPTN, ARHGAP11A, DIPK1A, TMEM40, ADAMTS1, CENPA, BMP2K, FAM241A, MDC1, CLIC4, MUC13, PTP4A2, DBF4, UBE2C, NECTIN4, COG3, GREP1, PLCH2, USP54, EFR3A, SYT14, GPR153, KYNU, TAGLN3, DMXL2, PLEKHA6, FAM89A, LIPH, NID1, PGF, C1orf116, USP15, CD274, EPHX4, CSTA, GBP1, VGLL3, FUBP3, SCN4B, SKA1, ACTBL2, NAB1, MINDY2, PMEPA1, CLDN9, EPGN, PRELID1, KCTD12, MXI1, SYP, PTTG1, JUP, CYP4B1, PSCA, UNC80, SCIN, SLC7A2, NCCRP1, CD40, IL4I1, CDK2AP1, PRICKLE3, SMARCD3, SERINC2, ZSWIM4, KLK6, NEURL1, MAP1LC3A, SLC7A5, COL1A1, NPC1, MUC16, IL12RB2, RHBDF2, TNFRSF14, GCSAM, CLEC17A, MYC, NETO2, RAB39A, DDO, DCUN1D3, ZNF827, FASTKD5, LMBR1L, RFLNB, MMP9, SLC3A2, ANXA8, TLL1, FNDC11, MPRIP, HCN2, FOS, PPFIBP2, PCNX4, SLC25A45, KLF6, SCAMP5, SGO1, POLD3, PPM1H, CXCL11, SOX9, SACK1D, HNMT, S1PR5, ZNF408, VLDLR, FA2H, CTSS, PLEKHA7, CLDN11, EVPL, INA, DENND3, NCF2, SENP1, MX1, COL23A1, CSTB, VWA7, SCG2, CYP1A1, SLC16A12, CFB, PADI3, TMPRSS2, GATA3, UGCG, ARK2N, GBP4, GRK6, KCNJ15, EYA2, CLDN7, CA2, CYP2J2, TGM1, BSN, NPEPPS, CILP2, LRP12, OVOL1, CARD16, DLG1, HEG1, TMEM181, CLMN, SLC7A6, TAF4B, INTS3, INKA1, PARP9, STX19, ARL6IP1, PRSS23, BACH2, CPNE3, PKIB, MED14, YIPF5, ABCG1, SORL1, VSIG10, HIP1R, TGOLN2, MAPRE1, NEU1, CLMB, MPZL2, RENBP, C3orf38, NALCN, PHF14, SP4, MCC, SLC43A1, STK40, CDC23, KLK7, HIF1A, ARID3B, ADGRL2, CCNF, CAMK2N1, DLGAP5, TTK, COL7A1, SKAP2, PRMT2IP, SGO2, STPG1, ITGB6, SEMA7A, CPNE2, CENPF, S100A4, SPRR2E, NPFFR2, RASA1, TIPE3, TBC1D2, PHGDH, FNDC3A, RNF26, PDZK1IP1, ARL14, MVP, CANT1, SLC22A23, PSD4, TEX9, NCOA2, RNF149, CXCL10, SERPINB1, TIGD2, CDSN, IL23A, CCND1, HYAL1, PPP2R2B, PARP4, SOWAHB, MZT1, FADS3, OSGIN1, PARD6G, CHRNB2, TLCD2, DLX2, SLC44A3, HES5, SYNE4, WASF1, TP63, CAB39, ERCC6L, HMGB2, PALLD, EPB41L4A, MX2, SCARF2, NKX1-2, LLGL2, DISP2, BEX1, CCL22, HLA-F, HSDL1, LEF1, INSYN2B, FAM168A, LRIG1, GDPD3, DEPDC1B, FRAS1, ZNF385A, WARS1, NUDT21, SYTL2, DUSP4, MYO5C, RNF144B, GPR68, TRPV3, WDR24, TTC1, IDS, CGN, KRABD3, KIF18B, ELOVL4, PRRG4, F8, GDA, DSC3, CDKN1C, NMNAT2, KIAA0319L, ANLN, A2ML1, ALPP, TMEM217, KRT13, ZNF512B, MAL2, PPM1E, OTUD1, KIZ, CNBD2, ABCA1, GPR15LG, GOLM1, FBXO43, FLCN, STK10, GPR85, FXR1, LYPLA1, IL1A, HTR1D, ID3, ISL2, SLC1A5, WDR45B, TTC17, AURKB, WDR12, GABRP, ALOX15B, STOM, ADAM19, C6orf47, FOXN1, DLK2, BASP1, MAGED1, SDSL, AJUBA, MROH6, GALNT3, RAB5A, P2RY1, CDC20, ZDHHC13, PI3, TSPAN7, ANXA11, NECTIN1, LAP3, RUMY4, RUNX1, NXN, MARCHF4, ABCG2, CKAP2, TSPAN14, GNA15, PTPRR, CDCA2, FOXL2, NR2F1, FSIP1, C1orf74, MMRN2, SLC16A7, WNT10B, SOX4, CBX1, RHOV, SLC38A2, JAK2, RTN2, GPAT3, PSD3, PLD1, FAM171A2, MTF2, ARG2, DLL4, PIR, SMOC1, POLM, ARHGAP29, CLCA4, FZD2, ABCA12, RBBP8, LRP4, IL1R2, PTGES, DNAJA2, CXCL1, CCNA1, HDAC7, RP2, PAQR4, TMEM92, MME, MAP3K13, VNN1, PITPNC1, APOC1, VASN, ORC6, CCDC74A, SLC4A11, AREG, NDE1, C4orf33, UNC13A, STAG2, MACROD1, CRELD2, CEBPD, CCDC71L, TOLLIP, LGALS9, CLDN5, TNF, NDRG1, GSN, LRWD1, STK36, FGFRL1, FAT2, PODXL, PRDX1, F2R, ASB9, MYO5B, KIF20B, MARK1, FBN1, TBCEL, RECQL4, LTBP2, ANKRD65, APOBEC3G, OAS1, SLC11A2, SOCS1, MRPL1, PHLDB1, ZNF770, IL32, TANK, RAB3D, ENTPD6, SLC71A2, ADAM9, ZNF704, FBP1, CLCF1, CYYR1, KRT83, CHGB, SERPINE1, RCSD1, ITGB3BP, KRT81, FANCE, ZNFX1, ACKR4, SEMA3C, GNG4, SAMD9L, ACSL4, RASSF6, NIPAL4, MAP1B, TYSND1, GTF2E1, XAB2, CASP4, ATXN7L3B, SLC37A1, ENTPD2, GPSM2, CALCRL, CPED1, MMP24, PLAAT2, MTHFR, CAMK2N2, CEP120, PLIN4, ARL1, RFX2, CYP2S1, LZTS1, EPAS1, H2AC11, PDCD4, RND1, RTTN, RPL22L1, BTBD10, TRPC6, MRGPRX4, SMG1, ERG, REV3L, QRFPR, H2AX, TSLP, ZNF888, PTHLH, FOSB, RASSF3, TESK2, CMPK1, MYH10, SEC24A, ERO1B, TNFRSF9, ONECUT2, KRT86, TLR2, PRSS22, CEP85, AKAP9, MYBL1, FAM217B, PKN2, TMEM62, MUC20, RNF152, LPCAT4, MYCL, SMIM5, ZBP1, MTFP1, CFAP251, MCFD2, RACGAP1, CYSRT1, SH3BP1, CTNNA3, MRGPRX3, NCEH1, TMEM171, GJA3, OCLN, MYOF, LNX1, ALDH7A1, MGLL, MAB21L4, TRPC4, CCNA2, RNF114, MLPH, CDC42BPA, FOXA2, NT5C3A, PLEKHA2, GULP1, ANKFY1, CCNH, PLEKHG7, CEBPA, TGM2, SIRT1, EIF2A, WWC2, ENO1, ZBTB48, ASTN2, ERP27, CCL28, SLC28A3, SUSD1, KRT19, HJURP, ARHGAP33, TLDC2, MTSS1, SEMA6B, CEP55, RAB21, GPR39, LATS2, OAS2, ZFP36L1, SPIRE2, TBC1D7, PPL, FEM1B, ATP10D, POLR1D, KRT8, NAALADL2, PIK3R3, DEGS1, RPS27L, TTLL7, CALCOCO1, CORO1A, FST, TFCP2L1, TMEM184A, SRPK2, B4GALNT2, ARHGAP32, TACSTD2, UBA6, PTPRK, PPP1R13L, CBFA2T3, GHR, GNAO1, EIF2S3, SLC29A1, PACSIN1, GBP2, TPRG1, EPSTI1, TXNDC17, ANGPTL4, HBEGF, SLC44A4, KCNC4, RAB42, ST13, APOBEC3H, MTHFD2, EPS8L1, GAS2L3, C4orf46, NSF, SFN, CSF1R, DEPDC1, DPP4, HMGA2, ACVR1C, SYN1, MED13, INO80C, DAPP1, ZP3, IGFBP3, STAT5A, CDCA3, OSBP2, PLEKHN1, SPOPL, LYLDT1, TINF2, NHLRC3, HES6, MAPK8IP1, MAFF, HSPB1, HERC6, PRDM1, AKR1C3, LAMA4, KREMEN1, PLA2G2F, HMGB3, IDO1, SLC6A17, MYPN, MXD4, PCDH9, PM20D2, CD2AP, APOBEC3A, CTNNA1, DNAJC15, PTPRH, TMC6, PERP, IL40, FAM110A, PCLO, CDKN2C, BLTP3B, LTBP4, NPW, CD109, SCEL, STARD3NL, ABCC2, GJA5, YIF1B, RTP4, FMNL1, NRXN2, PPP1R12A, GCNT2, ACSF2, SPNS2, LMO2, BBOF1, TNFSF13B, ZG16B, SDS, SPRR2A, H1-10, G2E3, RUFY2, TRANK1, S100A2, LARGE2, ARHGAP18, HERC3, TCN2, PTPRB, ZNF614, KCNK15, PLAG1, TMEM86A, ARID5B, TRAF3IP2, AURKA, NEDD1, SESTD1, NR1D1, DDAH2, CDCA8, CD34, SHPK, NCAPD2, CLIP4, KCTD5, SUSD2, TLR1, MNX1, PROM2, XAF1, NRG1, KLF7, NR0B1, SYNPO2, CMTM4, IFT70A, DNM1L, CAV1, NXPE3, SLC68A1, CKAP5, EHD1, VEGFA, PDGFB, B4GALT1, ISM2, ST3GAL5, PLK4, KCNN4, LAMB2, CLSTN3, SECTM1, SEC24D, TRIM22, HCAR2, SKIL, SGTB, REST, LTB4R, ANXA9, SEMA3A, TSR2, LNPEP, CDCA4, SPRR2F, PARD6A, NFASC, MTPN, CPLX1, CPLANE1, JAG1, XRN1, DHRS1, RAPGEFL1, GPCPD1, SEC11C, CACHD1, FSTL3, RNASE7, API5, FLNC, NT5C2, PADI2, SENP8, DDX60L, MFAP5, COTL1, KPNA2, MED12L, INHBA, GM2A, NSMAF, ATAD2B, AHNAK2, NBDY, PARD6B, PRNP, LIMS1, B3GNT7, ERRFI1, SCG3, NIBAN2, CRYZ, FMN1, TRIM6, LTB4R2, FGFR3, RAB1A, GLS2, FGFR2, SOX6, GJA1, PRC1, TMSB4X, BTG1, SEMA3E, SPRR2D, HSPA4L, PAXX, PRELID3A, ARHGAP19, MTMR11, LRATD1, ZNF496, TP53INP2, NEBL, BCL7A, CRABP2, PLAUR, SPATS2, CARMIL2, RIMS3, B3GNT3, EEF1A2, NUFIP2, SDCBP2, DNM3, NQO1, PHACTR2, TNFSF10, AKR1C2, ADGRF1, SLC9A2, TSPYL2, PDPN, TCIM, LNP1, FGGY, NR4A2, EXOC3L1, XBP1, SACK1E, CEP97, MCTP1, SH2D5, DYNLL2, MYD88, CDCA5, FILIP1L, SMPD3, HAS3, STS, C1QL1, EZR, STC2, RAPGEF2, TOMM34, PTTG1IP, TMEM64, IL20RB, HSPA12B, REEP4, GNAI1, ZNF626, C6orf15, FLRT2, MEX3D, ANKUB1, KIF16B, GPRC5A, LCA5, SAMD12, YDJC, RAET1L, ABLIM1, PLAAT4, ZNF598, LMLN, CD24, MMD, TMCC2, WDR54, PLAT, PDZD2, CAVIN3, AKR1C1, CREBZF, OTOF, FRMD3, MPDZ, PCDHAC1, DDN, ARK2C, CD47, MOV10, NMU, BATF2, TNFRSF10A, RAG1, GDAP1, SPON2, TM4SF1, RUMY2, TMEM87B, TNFSF15, AKAP13, STMN3, TRIB2, C10orf95, SLC39A8, HEXIM1, MMP15, HOMER2, SFT2D2, KRT18, SHROOM3, CCNB2, ELF3, RAB7B, KIF13A, STEAP4, CLEC7A, FLYWCH1, GJB2, EIF4EBP1, PC, IL1B, CHST7, DKK3, ACOX2, ACAP2, NCKAP5L, ERAP2, ARL8B, ADGRA2, CXXC5, MAD2L1, LAMA1, IL1RN, PLSCR4, SLC38A4, MAP3K7CL, CDK1, ASPM, NMI, ATP6V1B1, ENOPH1, RIMOC1

Column: gutjnl-2020-322874supp002.xlsx-Blad1-Unnamed_1
Genes (9): KRT14, KRT19, HNF1B, KRT7, DCLK1, OLFM4, KRT5, SOX9, S100A2
